Paper: PMC6606589
Gene lists read by software from the paper's tables and supplementary files (Rummagene). Names were converted to human gene symbols, whatever the organism studied; row order is not kept.

Column: 41467_2019_10756_MOESM5_ESM.xlsx-Astrocyte_up-index
Caption: across the recovered cell types (Fig. 1c), with an adjusted mutual information score of 0.00**4**  Supplementary Data 4
Genes (46): WASHC5, TTLL7, C10orf90, B4GALT6, GK5, EDIL3, RAB30, CREB5, BMS1, CCDC62, PEX5L, CTNNA3, SLCO3A1, MON2, MAN2A1, CYP27A1, ST18, YTHDC2, CCP110, RAB5A, PSEN1, VSTM2B, MDGA2, ENO4, PPP6C, GLS, TMEM144, AURKAIP1, FIG4, CHN2, SLC24A2, RAB3GAP1, UBE2J2, ELMO1, ANO4, LRRC4C, CSMD3, CLASP2, KLHL42, ASIC2, RHOU, DOCK5, PCDH9, C3orf49, LGR5, PDS5B

Column: 41467_2019_10756_MOESM5_ESM.xlsx-GABAergic_neuron_down-index
Caption: across the recovered cell types (Fig. 1c), with an adjusted mutual information score of 0.00**4**  Supplementary Data 4
Genes (6): CD163L1, MPHOSPH8, MT-ND3, MT-ND1, MT-ND2, MT-CO2

Column: 41467_2019_10756_MOESM5_ESM.xlsx-Glutamatergic_neuron_up-index
Caption: across the recovered cell types (Fig. 1c), with an adjusted mutual information score of 0.00**4**  Supplementary Data 4
Genes (38): RPL3, GCNT1, ABCC1, KRT17, ZFY, PDE5A, MRPL27, LAMA2, SVIL, SRSF12, CCDC62, PIGL, CDC25B, FGD3, MBTD1, PRDX4, GTF3C2, RIPOR2, P3H2, TSHR, LRP5, SNRPD1, SLC39A12, BMS1, BAALC, BASP1, SAV1, GALM, POFUT3, MTFR1, PITPNC1, RNF111, USP28, CELA2A, FGF13, ATP6AP2, CEP20, BTK

Column: 41467_2019_10756_MOESM5_ESM.xlsx-Glutamatergic_neuron_down-index
Caption: across the recovered cell types (Fig. 1c), with an adjusted mutual information score of 0.00**4**  Supplementary Data 4
Genes (40): KTN1, AGBL4, SLF1, MT-ND1, MT-ATP6, CD163L1, EEF1A2, UBQLN2, MT-CYB, SLC22A10, MT-ND3, GNAS, KAZN, MT-CO2, MT-ND2, AHI1, ZMYM3, PRRC2C, RPL38, ZNF780B, LUC7L3, CENPC, MT1E, MPHOSPH8, CAMK2N1, DHFR, MT-ND4, RFNG, TIMM23B, ARF1, PDCD7, RPL37, MT-CO3, PNISR, SNAP91, NSD3, CHN1, PHF11, RPL37A, BRD9

Column: 41467_2019_10756_MOESM5_ESM.xlsx-Microglia_up-index
Caption: across the recovered cell types (Fig. 1c), with an adjusted mutual information score of 0.00**4**  Supplementary Data 4
Genes (128): MYRF, CARNS1, LAMTOR5, DIP2C, TMEM145, POLR2F, PRDM16, PTPRD, SPOCK3, MAGI2, NTM, MOG, PPFIBP1, EEIG1, THBS2, MPDZ, ANO4, DLG1, FRMPD4, EDIL3, DYNLRB1, SPOCK1, ADGRL3, HEPACAM, ADAMTS6, PDE1C, NFIB, PPP2R2C, POLE4, RBX1, KIRREL3, FA2H, EFNA5, ITGB8, CCP110, CCDC92, NEO1, EFR3B, PDHB, SLCO3A1, RUNX1T1, MICALL2, TMED2, MEIS2, UBC, SNX14, SF3B1, SORBS2, DKK3, P2RY14, KLHL4, FIGN, KIAA1671, GRM3, DGKG, PPP2R3A, ST18, DAAM2, LMBRD1, PGAP1, TMEFF2, CTNND2, PLPP5, IL1RAPL1, PPM1G, PLP1, SEMA3B, GRIA2, COX20, PLLP, LRP2BP, STOX2, GPT2, TF, STK32C, PPFIA2, ANAPC7, SLC24A2, UNC5D, JAKMIP2, PTMA, KAT2A, ACADVL, TACC2, DNAJC6, ADARB2, PCBP3, PHLDB1, PCSK2, DNER, DCLRE1C, TFPT, PHACTR3, CRK, PCYT1B, CDIP1, DOCK3, PLEKHA5, NCAM1, FUT9, ZBTB7C, GDI1, GLUL, MYO6, ATP8A1, PCDH9, ZFYVE27, ENOX1, TTLL7, HEPN1, SNX1, CA2, WDR91, PEX5L, PEX2, FAM13C, PHYHIPL, SLC44A1, KLHL32, HIVEP2, CDH20, MOSMO, C10orf90, PRTFDC1, NRXN3, TIAL1, RASGRF2, RAD9A

Column: 41467_2019_10756_MOESM5_ESM.xlsx-Oligodendrocyte_down-index
Caption: across the recovered cell types (Fig. 1c), with an adjusted mutual information score of 0.00**4**  Supplementary Data 4
Genes (10): RPL37A, MT-ATP6, MT-ND3, MT-CO2, DHFR, MT-ND1, MT-ND2, MT-CO3, MT-CYB, MT-ND4

Column: 41467_2019_10756_MOESM2_ESM.xlsx-Mouse_samples-Sample_ID
Caption: in our protocol typically introduce some loss of nuclei (average yield ~33%, Supplementary Data **1**)  Supplementary Data 1
Genes (7): RPS13, RPS16, RPS15, RPS20, RPS18, RPS19, RPS17
